Paper: PMC10993467
Gene lists read by software from the paper's tables and supplementary files (Rummagene). Names were converted to human gene symbols, whatever the organism studied; row order is not kept.

Column: 13046_2024_3025_MOESM1_ESM.docx-1-Target_genes
Genes (11): CCL17, CCL18, CCL2, CCL5, CD163, CD80, CD86, GPR65, HMGB1, MRC1, TGFB1
